Paper: PMC6543588 (part 2 of 3)
Source: Rummagene, which extracts columns of genes from supplementary tables. Genes are given as human symbols even where the study used another organism, and not in the table's order.

Column: 13148_2019_678_MOESM3_ESM.xlsx-TS2_BS-DMPs_cohort_1-Unnamed_24
Caption: axis and GLU proportions (the most prominent neuronal subtype within our samples), we detected 1**3**  Table S2. BS-DMPs (cohort 1, P-value <0.001). (XLSX 197 kb)
Genes (37): ACADSB ALKBH4 CCDC186 CCDC7 CNTROB DCAF6 DCST1 DNAJC28 DUSP8 DXO EVI2B GCOM1 GGA3 HSPE1 NDC80 NOL6 OGFOD1 PARD6G PCBP3 PCDH9 PJVK POLDIP2 POLR3G PRKG1 RAD1 SLC39A6 SNX17 SNX5 STX10 TADA2B TBC1D8 TMEM87A TMX3 TUBG1 ZCWPW1 ZFYVE19 ZNF207

Column: 13148_2019_678_MOESM4_ESM.xlsx-TS3_IPA-Unnamed_30
Caption: methylation changes underpinning neuronal vulnerability in MS. Considering the extensive heterogeneity of GM methylome [1**4**]  Table S3. Canonical pathways and upstream regulators from gene ontology analysis for cohort 1, cohort 2 and meta-analysis. (XLSX 244 kb)
Genes (47): ANXA7 ASF1A C7 C9 CACNA1D CDKN3 CDX2 CREB1 CTCF CXCL8 DNMT3A DNMT3B EFNB1 EOMES EYA1 EZH2 FOXA2 GLI3 HOXA2 HOXB3 IRS1 KMT2A MBD1 MBD2 MESP2 NDUFA13 NEUROG3 OXT PCDHGA12 PCGF2 PHC2 POU4F2 PPBP PPP3R1 PTPN1 RAD21 RNF2 RYBP SBDS SF3B2 SHH SMTNL1 THAP11 TSPYL5 UBE2L3 ZFP57 ZNF512B

Column: 13148_2019_678_MOESM4_ESM.xlsx-TS3_IPA-Unnamed_35
Genes (121): ADAM10 AGO3 AGO4 AIP ALKBH5 ANXA7 APC ASF1A ATOH1 BRCA1 CACYBP CANX CCN5 CDX1 CDX2 CEBPA CELF2 CREB1 CREB3L4 CREBBP CTCF CTNNB1 DNMT3A EHD3 EMX2 EOMES EP300 EPHB4 ERBB2 ESR2 ESRRG ETV1 ETV4 EYA1 FGF2 FOS FOXA1 FOXA2 FOXC1 FZD8 GATA6 GDF2 GLI3 GLIS3 GMNN GNL3 GRHL2 GSX2 HAND1 HAND2 HEY2 HIF1A HOXA2 HOXB3 HOXC8 HOXD11 IGF1 IRS1 JUN KAT6A KDM1A KLF4 KMT2A LAMTOR3 LHX8 MBD1 MED1 MEF2C MESP2 MYC MYOCD NANOG NEUROG3 NLRP12 NR2F2 OGA PCDH9 PCDHGA12 PHOX2B PLIN3 PLK1 POU4F1 POU4F2 POU5F1 PPP3R1 PRDM5 PRIMA1 PRKAR1A PROX1 PSEN2 PTCH1 RAD21 RNF2 RPS29 SF3B2 SGPL1 SHH SIX5 SLC8A1 SMO SOX1 SOX18 SOX2 SOX3 SP1 SUZ12 TERT TGFB1 TGFBR2 TNF TNFSF11 TP53 TP63 TRIM37 TSPYL5 TWIST1 VANGL2 VEGFC WNT3A YAP1 ZFP57

Column: 13148_2019_678_MOESM5_ESM.xlsx-TS4_5mC-DMPs-Unnamed_13
Caption: Of the 419,8**5**  Table S4. 5mC-DMPs, 5hmC-DhMPs and BS-DMPs (adjusted P-Value <0.05, cohort 2). (XLSX 1370 kb)
Genes (970): A4GALT AATF ABCB8 ACCSL ACOT7 ACTG1 ACTN2 ADAMTS10 ADAMTS16 ADAP1 ADARB2 ADCY1 ADCY5 ADCYAP1R1 ADGRA1 ADGRB1 ADGRD1 ADHFE1 ADORA2A ADPRH ADRA1B AGBL1 AGGF1 AGO1 AGRN AGXT AGXT2 AIRE AK8 AKAP8L ALOX15 ALPI AMOTL2 ANAPC4 ANKDD1A ANKLE1 ANKRD11 ANKRD33B ANKRD44 ANKS3 ANO10 ANXA9 AP2A2 AP4M1 APBA3 APC2 ARAP1 ARF4 ARFGEF3 ARHGAP12 ARHGEF10 ARHGEF12 ARHGEF17 ARHGEF3 ARID3A ARK2C ARMH3 ARPC1B ART3 ASAP1 ASB8 ASIP ASPG ASXL2 ATAD5 ATMIN ATP10A ATP8A2 ATP8B4 B3GALT4 B3GLCT B3GNT9 B4GALNT3 B4GALT5 B4GALT6 BARD1 BDKRB1 BEST2 BICC1 BLOC1S4 BMP8A BMPR1A BNIP3L BPIFB3 BPIFB4 BPIFB6 BRD1 BRD3 BRSK1 BRSK2 BST1 BTBD10 BTBD17 C1QL1 C1orf174 C9orf50 CACHD1 CACNA2D1 CACNG4 CALN1 CAMSAP2 CAMTA1 CAPN15 CAPZB CARD8 CARS2 CBARP CBFA2T3 CBLB CBLN4 CBS CBX8 CCDC61 CCDC63 CCDC8 CCDC88B CCDC88C CCKAR CCNP CD177 CD300LG CD38 CD9 CDC42BPB CDH12 CDH2 CDH3 CDNF CDYL CEBPE CELA2A CELSR1 CELSR2 CEP295 CEP68 CEP72 CFAP53 CFAP74 CHPF CHPT1 CHST10 CHST14 CHST15 CHST6 CHST9 CHSY1 CHUK CIB1 CIMAP1C CIT CLBA1 CLEC16A CLPTM1L CLVS2 CMBL CNN1 CNOT10 CNOT6 CNR2 COL15A1 COL23A1 COL5A1 COL9A3 COLGALT1 COMP CPLX1 CPSF1 CRABP1 CRIM1 CRYM CSPG4 CTCF CTTNBP2NL CUL1 CUX2 CXCL2 CYB5B CYFIP1 CYGB CYP27B1 CYP4F22 CYP4V2 D2HGDH DAB1 DAZL DCBLD2 DCC DCUN1D2 DDX56 DENND1C DENND3 DENND5A DESI2 DHX37 DIP2C DIPK1B DLGAP3 DMRT1 DMRTB1 DNAAF5 DNAH10 DNAH11 DNAH17 DNAH2 DNAJC9 DNAL4 DOCK3 DOCK5 DRAM1 DRAXIN DUSP26 DYNC1I2 DYNC2I1 EDEM1 EEPD1 EGFL8 EGFR EHD1 EIF1 EIF3L EIPR1 ELFN1 ELOVL4 EMILIN1 EMP2 EMSY ENGASE ENTPD7 ENTREP2 EP400 EPB41L1 EPHA8 ERI3 ERICH1 ERMN ESR2 EVPL EXOC3L2 EXOSC2 EXOSC6 EXTL3 F2 FAM120B FAM219A FAM234A FAT1 FAT3 FBXL16 FBXL18 FBXL19 FBXL7 FBXO2 FBXO32 FGD6 FGF22 FGF6 FHOD3 FIGNL2 FLYWCH1 FOXA1 FOXD3 FOXF1 FOXJ1 FOXK2 FOXN3 FOXP1 FOXR1 FRMD8 FSCN1 FSTL3 FSTL4 FUBP3 GABBR2 GABRB1 GAK GAL3ST2 GALNT14 GALNT2 GALNT9 GARIN2 GARIN5B GARNL3 GAS7 GATAD2A GBP7 GET4 GGA2 GHITM GJA3 GJA4 GJA5 GLI2 GLI3 GLOD4 GLRX5 GLT6D1 GMDS GNA12 GNG11 GOLGA3 GOLPH3 GPALPP1 GPC1 GPR132 GPR19 GPR25 GPR39 GPSM3 GPT GRAMD4 GRIN2B GRIN2D GRIP1 GRIP2 GRK5 GRM4 GRTP1 GSG1L GSK3A GTF2F1 HAL HAPLN1 HCN3 HCN4 HCRT HDAC4 HECW1 HGS HHEX HIC1 HK3 HLA-DMB HLA-DPB1 HNF1A HP1BP3 HRK HS3ST6 HSPG2 HTR3E ICAM5 ICE1 IFFO2 IFT140 IGF2BP3 IGFBP2 IGSF10 IKZF1 IL10RB IL17D IL17REL IL34 ING5 INPP5A INPP5E INSL3 INSM1 INTS1 INTS4 IQSEC1 IRAK2 IRF2 IRX4 ISL1 ISM1 ITPR3 IVNS1ABP JAK1 JAKMIP3 JAM2 JARID2 JPH3 KBTBD11 KBTBD2 KCNH4 KCNK1 KCNK3 KCNK4 KCNK6 KCTD16 KCTD18 KDM4B KDM6B KDR KIAA0513 KIAA0753 KIF1A KIF26B KLF11 KLF12 KLHDC4 KLHDC7A KLHL17 KLHL21 KLHL36 KLHL42 KLRG2 KMT5C KNDC1 KNOP1 KRT2 KRT81 LAG3 LAMP1 LAPTM5 LARP1B LCN6 LEFTY1 LEKR1 LENG8 LHFPL5 LIAT1 LIF LIMD2 LIME1 LMF1 LMNB2 LMTK1 LPCAT1 LRIG1 LRP1 LRP1B LRP4 LRP5 LRRC14B LRRC37B LRRC47 LRRC8B LRRK1 LSM4 LTO1 LY6D LY96 MAB21L4 MACROD1 MACROD2 MAN2C1 MAP1B MAP2K1 MAP2K2 MAP3K11 MAP3K5 MAP7 MAP7D1 MARCHF4 MAS1L MATK MBD3 MBOAT2 MCEMP1 MCHR1 MCU MED27 MEDAG MEGF11 MEGF6 MEI1 METRNL METTL16 METTL22 MFHAS1 MICALL2 MINAR1 MIPEP MIS18A MISP MIXL1 MLANA MMP13 MMP17 MMP21 MND1 MORC1 MORN1 MORN2 MPHOSPH8 MPP4 MPPED1 MPPED2 MRPL13 MRPL15 MRPS14 MRTFA MT1G MTG2 MUC2 MUC6 MVD MYBL2 MYEOV MYH7B MYL11 MYO10 MYO16 MYO3A MYOM2 MYT1L NAA30 NAXD NCCRP1 NCLN NCMAP NCOA2 NDUFA10 NDUFA12 NDUFB8 NDUFS6 NEK4 NEURL1 NEURL3 NFIX NKAIN3 NMS NOS1 NOTCH4 NPHP4 NPL NR2C2 NRBF2 NRROS NT5C NT5C1A NTAN1 NTN1 NUDT3 NUDT5 NUFIP2 NUP188 NUTM1 NUTM2D NXN OBP2A ODAD1 ODAPH OPCML OR10H3 OR1Q1 OR51S1 ORAI1 OSBPL7 OTOF OTULINL OXER1 P2RX3 PABPC4L PACSIN1 PADI3 PAH PALD1 PALS1 PANK4 PAQR8 PATJ PAX4 PAX9 PBX2 PCIF1 PCK1 PCM1 PCMTD1 PCNT PCNX3 PCSK4 PDGFRB PDZK1 PELI2 PEX14 PFKP PGBD5 PGLYRP1 PHF12 PHLDB3 PHLPP1 PHRF1 PIAS4 PIEZO1 PIEZO2 PIK3C2G PIK3CD PIP4K2A PIP5K1C PISD PITX1 PKD1L1 PLCB3 PLEKHA6 PLEKHH2 PLIN4 PLVAP PLXNA1 PLXNA4 POLM POLR1A POLR2D POU2AF1 PPA1 PPFIA3 PPIB PPM1A PPP1R11 PPP1R13B PPP1R14C PPP1R16A PPP1R3C PPP2R2C PPP6R1 PPP6R2 PRDM14 PRDM2 PRDM6 PRKAG2 PRKAR2B PRKCH PRKCQ PRKCZ PRLHR PRMT8 PROZ PSMA5 PSTPIP1 PTDSS2 PTH2R PTPN14 PTPN21 PTPN9 PTPRE PTPRJ PUS10 PUS7 PWP1 PXDN QRFPR QSOX2 QTGAL R3HCC1L R3HDM4 RAB31 RAB37 RAB40B RAB40C RAB6B RAD18 RADIL RAET1L RASA3 RASAL1 RASD1 RASGEF1C RBFOX3 RBM20 RBM33 RBM46 RBP4 RCL1 REL RELB RFPL4B RFX1 RGS20 RGS6 RHBDF1 RHOA RHOT2 RHPN1 RIMBP2 RIN1 RING1 RMND1 RMND5B RNF170 RNF175 RNF19A RNF26 RNF40 ROCK1 RPS16 RPS19BP1 RPS27L RPS6KA2 RRAGD RSL24D1 RTKN RTP5 S100A3 S100B S1PR3 SACK1B SACK1F SACK1H SAFB SAP18 SASH1 SAXO1 SAXO5 SAYSD1 SBF1 SCAMP5 SCAP SCTR SCUBE1 SDC3 SEC24D SECTM1 SELENOO SEMA3A SEMA5A SEMA6A SEMA6B SENP5 SEPTIN4 SFXN4 SFXN5 SGCB SGK1 SH3GL1 SH3PXD2A SH3PXD2B SH3TC2 SHANK2 SHANK3 SHB SHD SHROOM1 SHROOM3 SIGLEC12 SIPA1L1 SIPA1L2 SIPA1L3 SIRT6 SKI SLC12A7 SLC16A8 SLC17A2 SLC17A4 SLC19A3 SLC1A2 SLC20A2 SLC25A10 SLC25A18 SLC25A31 SLC2A13 SLC2A5 SLC35D1 SLC35F5 SLC39A1 SLC44A4 SLC45A1 SLC45A4 SLC4A11 SLC52A2 SLC7A1 SLC8A2 SLC8B1 SLC9A3 SLC9D1 SLN SLX4 SMPD3 SMTNL2 SNPH SNRPE SNTG2 SNX13 SNX29 SORCS2 SPATA25 SPDEF SPDYC SPEG SPICE1 SPINK1 SPIRE2 SPNS2 SPNS3 SPOCK1 SPPL2A SPRY2 SPSB1 SPSB4 SPTBN2 SPTSSB SRCAP SREBF2 SRL SRM SRP68 SSU72 ST14 ST8SIA2 STAB1 STAP1 STAT5B STIP1 STK32C STOX2 STX6 SVOP SWSAP1 SYNGAP1 SYNGR3 SYNJ2 SYTL1 TACR2 TADA2B TAFA5 TASOR2 TBC1D16 TBC1D9 TBCD TCERG1L TCF25 TCF7L1 TENM2 TENM4 TESMIN TEX15 TFAP2C TFAP4 TFF1 TFR2 TG TGFBI TGM3 TGS1 THOP1 THY1 TIGD4 TLR9 TMBIM4 TMEM119 TMEM120B TMEM128 TMEM175 TMEM184A TMEM208 TMEM240 TMEM245 TMEM263 TMEM41A TMEM61 TMPRSS6 TNR TNRC18 TNS4 TNXB TOP1MT TOR4A TOX TP73 TPCN2 TPSG1 TRAM1 TRAT1 TRIM27 TRIM46 TRIM71 TRIML1 TRIO TSHZ2 TSLIG3C TSNARE1 TTLL10 TTLL3 TTLL4 TUBA8 TUBB3 TVP23A TWIST2 TXNRD3 UAP1L1 UBALD1 UBE2O UBE2Q1 UBE2S UBR1 UBR3 UCKL1 UGT2B15 ULK4 UNC5A UNC5B UNC5D UNKL UPF1 USH1G USP12 USP13 USP3 USP36 USP43 USP49 USP50 USP53 UST UTP11 UTP25 UVSSA VARS1 VAV3 VGF VKORC1L1 VMP1 VPS4A VPS9D1 VSIG10 VSTM2L VTA1 VWA5B1 VWA5B2 WDR20 WDR27 WDR41 WDR45B WDR48 WDR91 WDTC1 WFDC12 WFIKKN2 WNK2 WNT3 WRAP73 WSCD1 WWP1 XAB2 XKR5 XKR6 XRCC1 XYLB YAF2 YIPF1 ZBTB42 ZBTB47 ZBTB5 ZBTB7A ZC3H3 ZC3HAV1L ZCCHC10 ZCCHC14 ZFP28 ZFP36 ZFPM1 ZFYVE28 ZGLP1 ZKSCAN1 ZNF114 ZNF202 ZNF212 ZNF224 ZNF23 ZNF251 ZNF292 ZNF311 ZNF324 ZNF343 ZNF354C ZNF420 ZNF469 ZNF525 ZNF540 ZNF546 ZNF586 ZNF618 ZNF716 ZNF76 ZNF766 ZNF777 ZNF831 ZNRF3 ZPR1 ZZEF1 ZZZ3

Column: 13148_2019_678_MOESM5_ESM.xlsx-TS4_5mC-DMPs-Unnamed_21
Caption: Of the 419,8**5**  Table S4. 5mC-DMPs, 5hmC-DhMPs and BS-DMPs (adjusted P-Value <0.05, cohort 2). (XLSX 1370 kb)
Genes (1431): A4GALT AATF ABAT ABCB8 ABCC12 ABHD17A ABL2 ABLIM2 ABR ACCSL ACHE ACOT7 ACOX1 ACOX3 ACSF3 ACTG1 ACTN2 ADAM12 ADAM15 ADAM33 ADAM8 ADAMTS10 ADAMTS16 ADAMTSL2 ADAP1 ADARB2 ADCY1 ADCY5 ADCYAP1R1 ADD2 ADGRA1 ADGRB1 ADGRD1 ADHFE1 ADORA2A ADPGK ADPRH AFAP1 AFF3 AGAP1 AGBL1 AGGF1 AGL AGO1 AGPAT2 AGRN AGXT AHCY AIPL1 AIRE AKAP8L AKT3 ALDH16A1 ALDH1L1 ALDH4A1 ALDOA ALOX15 ALOXE3 ALPI ALS2CL AMOTL2 ANAPC4 ANK1 ANKDD1A ANKLE1 ANKRD11 ANKRD2 ANKRD33B ANKRD44 ANKS3 ANO1 ANO10 ANXA9 AP2A2 AP4M1 APBA3 APC2 API5 APLP2 APOBEC3H APOLD1 ARAP1 ARF4 ARFGEF3 ARHGAP12 ARHGDIG ARHGEF10 ARHGEF12 ARHGEF17 ARHGEF3 ARHGEF4 ARID3A ARK2C ARK2N ARMH3 ARPC1B ARRB1 ARSA ART3 ASAP1 ASAP3 ASB6 ASB8 ASPA ASPG ASXL2 ATAD5 ATMIN ATP10A ATP11A ATP2A2 ATP2A3 ATP2B2 ATP7B ATP8A2 ATP8B4 AXIN1 B3GLCT B3GNT9 B4GALNT2 B4GALNT3 B4GALT5 B4GALT6 BAIAP2 BANP BARD1 BCL6 BCO2 BCR BDKRB1 BEST2 BICC1 BIVM BLCAP BLNK BMP4 BMP8A BMPR1A BNIP3L BRD1 BRD3 BRF1 BRSK1 BRSK2 BST1 BTBD10 BTBD17 BTBD9 BUD13 C12orf56 C1QL1 C1S C1orf174 C1orf210 C1orf94 C2CD4A C9orf50 CACHD1 CACNA1C CACNA1G CACNA1H CACNA2D1 CACNG4 CADM1 CALB2 CALCA CALN1 CAMK2B CAMTA1 CANT1 CAPN15 CAPZB CARD14 CARD8 CARS2 CASZ1 CBARP CBFA2T3 CBLB CBS CBX8 CCAR2 CCDC61 CCDC8 CCDC88B CCDC88C CCND3 CCNJ CCNP CD177 CD300LG CD320 CD38 CD9 CDC14B CDC42 CDC42BPB CDC7 CDCA7L CDH12 CDH2 CDH3 CDK11B CDNF CDYL CELA2A CELSR1 CELSR2 CENPL CENPP CEP120 CEP295 CEP68 CEP72 CERT1 CFAP184 CFAP53 CFAP74 CHI3L2 CHLSN CHPF CHPT1 CHST10 CHST14 CHST15 CHST6 CHST9 CHSY1 CHUK CIB1 CIROZ CIT CLBA1 CLCNKA CLEC16A CLIC1 CLPTM1L CLSTN1 CLVS2 CMBL CMIP CMTM4 CNN1 CNOT10 CNOT6 COASY COG8 COL11A2 COL15A1 COL18A1 COL23A1 COL25A1 COL5A1 COL6A3 COL9A3 COLGALT1 COLGALT2 COMP COPA COPB1 CPA5 CPA6 CPEB1 CPLX1 CPLX2 CPS1 CPSF1 CRABP1 CRCP CREBBP CRIM1 CRISP2 CRTC1 CRYM CSGALNACT1 CSNK1A1 CSPG4 CTBP1 CTCF CTNNA2 CTTN CTTNBP2NL CUL1 CUL7 CUX1 CUX2 CXCL2 CYB561 CYB5B CYFIP1 CYFIP2 CYGB CYLD CYP27B1 CYP4F11 CYP4F22 CYP4V2 CYTH1 D2HGDH DAB1 DAZL DCBLD2 DCC DCUN1D2 DDB1 DDO DDR1 DDX42 DDX51 DDX56 DENND1C DENND3 DENND5A DHX16 DHX30 DHX37 DIABLO DIP2C DIPK1B DLC1 DLGAP3 DMBT1 DMRT1 DNAAF5 DNAH10 DNAH11 DNAH17 DNAH2 DNAJC9 DNAL4 DNMT3A DNMT3B DOCK3 DOCK5 DOK7 DRAM1 DRC3 DSP DSTYK DTNA DUSP26 DYNC1I2 DYNC2I1 DYSF EDEM1 EDEM2 EEF1D EEF1E1 EEPD1 EFHD1 EGFL8 EGFR EHD1 EHMT2 EIF1 EIF2AK2 EIF3L EIPR1 ELF1 ELFN1 ELK4 ELOVL4 EMILIN1 EML3 EMP2 EMSY ENGASE ENOX1 ENPP2 ENTPD7 ENTPD8 ENTREP2 ENTREP3 EP400 EPB41L1 EPCIP EPHA8 ERI1 ERI3 ERICH1 ERMN ESR1 ESR2 EVPL EXOC3L2 EXOC4 EXOC6 EXOSC2 EXOSC6 EXTL3 EZH2 F2 FAAP20 FAIM FAM120B FAM234A FASTK FAT1 FAT3 FAU FBXL16 FBXL18 FBXL19 FBXL7 FBXO2 FBXO21 FBXO32 FBXO34 FBXO44 FERMT2 FERMT3 FES FGD6 FGF22 FGFR1 FGFRL1 FGGY FHOD3 FIGNL2 FKBP1A FLCN FLNB FLT4 FLYWCH1 FN1 FOXF1 FOXJ1 FOXK2 FOXN3 FOXP1 FOXRED2 FRMD8 FSCN1 FSTL3 FSTL4 FUBP3 FUT2 FZD6 GAA GABBR2 GABRB1 GAK GAL3ST2 GAL3ST4 GALNT14 GALNT2 GALNT9 GANAB GAR1 GARIN2 GARIN5B GARNL3 GAS7 GATA2 GATAD2A GBP7 GFRA2 GGA2 GHITM GIPC1 GJA4 GJA5 GLI2 GLI3 GLOD4 GLRX5 GLT6D1 GMDS GNA12 GNAL GNAO1 GNAS GNG11 GOLGA3 GOLPH3 GON4L GPALPP1 GPC1 GPD2 GPER1 GPR132 GPR19 GPSM3 GPT GRAMD1B GRAMD4 GRHL3 GRIN1 GRIN2A GRIN2B GRIN2D GRIN3A GRIP1 GRIP2 GRK5 GRM4 GRM7 GRTP1 GSG1L GSK3A GTF2F1 GTF2F2 GTF2IRD1 GTPBP3 GTPBP8 H2AJ HAL HAPLN1 HCN3 HCN4 HDAC10 HDAC4 HDGF HDLBP HEATR4 HECW1 HELQ HERC4 HGS HHEX HIC1 HIGD2A HIPK2 HK3 HLA-DMB HLA-DPB1 HLTF HMGA1 HNF1A HOXD1 HP1BP3 HPCAL1 HRK HSPG2 HTR3E HYAL2 ICAM2 ICAM5 ICE1 IFFO2 IFT140 IGF2BP3 IGFBP2 IGSF10 IGSF9 IKZF1 IL10RB IL15 IL17D IL17REL IL34 ILF3 ING1 ING5 INPP5A INPP5E INSL3 INSM1 INTS1 INTS4 IQCE IQSEC1 IRAK2 IRF2 IRF2BP2 IRX4 ISL1 ISM1 ITGA7 ITGB2 ITGB4 ITPR3 ITSN1 ITSN2 IVNS1ABP JAK1 JAKMIP3 JAM2 JARID2 JPH3 JPT1 KATNAL1 KBTBD11 KBTBD2 KCNA5 KCNAB1 KCNAB2 KCNH2 KCNH4 KCNIP2 KCNJ16 KCNJ4 KCNK1 KCNK3 KCNK6 KCNMA1 KCNMB3 KCNQ1 KCTD16 KCTD18 KDM1B KDM4B KDM6B KDR KIAA0513 KIAA0753 KIF15 KIF1A KIF25 KIF26B KIRREL3 KLC1 KLF11 KLF12 KLHDC4 KLHL10 KLHL17 KLHL21 KLHL36 KLK11 KLK14 KLK5 KLRG2 KMT5C KNDC1 KNOP1 KRT81 KRTCAP3 L3MBTL3 LAG3 LAMB3 LAMC2 LAMP1 LAPTM5 LARP1 LARP1B LCN6 LDHAL6B LEFTY1 LEKR1 LENG8 LHFPL5 LHPP LIAT1 LIF LILRA2 LIMD2 LIME1 LIMS2 LMF1 LMNB2 LMTK1 LOXHD1 LPCAT1 LRIG1 LRP1 LRP1B LRP4 LRP5 LRRC37B LRRC47 LRRC8B LRRK1 LSM4 LTO1 LY6E LY96 MAB21L4 MACROD1 MACROD2 MAD1L1 MAD2L2 MAG MAN2C1 MAP1B MAP2K1 MAP2K2 MAP3K11 MAP3K3 MAP3K5 MAP7 MAP7D1 MAPK8IP3 MARVELD2 MATK MBD3 MBOAT2 MCEMP1 MCF2L MDFIC ME2 MED27 MED7 MEGF11 MEGF6 MEI1 MEST METRNL MFHAS1 MFSD1 MGRN1 MICALL2 MINAR1 MIPEP MISP MKNK2 MLANA MLXIPL MMP13 MMP17 MMP21 MMP23B MND1 MOG MORC1 MORN1 MORN2 MPHOSPH8 MPP4 MPPED1 MPPED2 MPST MRPL13 MRPL15 MRPS14 MRPS6 MRTFA MSLN MT1G MTERF4 MTG2 MUC2 MUC4 MUC6 MUS81 MVD MVP MX1 MYBL2 MYH11 MYH7B MYL10 MYO10 MYO16 MYO1C MYO3A MYOF MYOM2 MYT1L N4BP3 NAA20 NAA30 NAF1 NAV2 NAXD NCAM1 NCBP2 NCCRP1 NCLN NCOA2 NCOR2 NDRG1 NDRG4 NDUFA10 NDUFA12 NDUFA7 NDUFAB1 NDUFB8 NDUFS6 NDUFV3 NEK4 NEURL1 NEURL3 NFATC1 NFE2 NFIA NFIX NGEF NKAIN3 NLGN1 NLRP3 NLRX1 NME7 NMRAL1 NMS NOS1 NOTCH4 NPHP4 NPL NR2C2 NRBF2 NRP1 NRROS NSD2 NSMCE4A NT5C NTAN1 NTM NTN1 NUDT3 NUDT5 NUFIP2 NUP188 NUTM1 NUTM2D NXN OBP2A OBSCN ODAD1 ODAPH OMA1 OPCML ORAI1 OSBPL7 OTOF OTULINL OXER1 OXR1 P2RX3 P2RX5 PACRG PACS2 PACSIN1 PADI3 PAH PAK6 PALM PALS1 PANK2 PANK4 PAQR8 PARD6A PARK7 PATJ PAX4 PAX7 PAX8 PAX9 PBX2 PBX3 PC PCBP3 PCCA PCDH1 PCDHGA4 PCGF6 PCIF1 PCK1 PCK2 PCM1 PCMTD1 PCNT PCNX3 PCSK4 PCYOX1 PDE4B PDE6B PDE9A PDGFRB PDPK1 PDZK1 PELI2 PELI3 PEX14 PFKP PFN4 PGAP6 PGBD5 PGLYRP1 PHF12 PHF21B PHLDB3 PHLPP1 PHRF1 PHYHIP PIAS4 PIGG PIGU PIK3C2G PIK3CD PIP4K2A PIP5K1C PISD PITPNM1 PKD1 PKD1L1 PKP3 PLA2G2A PLCB3 PLEKHA6 PLEKHB1 PLEKHG5 PLEKHG6 PLEKHH2 PLIN4 PLPPR2 PLTP PLVAP PLXNA1 PLXNA4 PMP22 PNPLA1 POLG POLM POLR1A POLR1B POLR2D POSTN POU2AF1 PPA1 PPFIA3 PPIB PPM1A PPP1R11 PPP1R13B PPP1R14C PPP1R16A PPP1R3C PPP2R2C PRDM14 PRDM16 PRDM2 PRDM6 PRKAG2 PRKAR1B PRKAR2B PRKCH PRKCQ PRKCZ PRKD2 PROM2 PROZ PRR5 PSD3 PSMA5 PSORS1C1 PSTPIP1 PTCD1 PTDSS2 PTH2R PTK2B PTPN14 PTPN21 PTPN9 PTPRE PTPRF PTPRJ PTPRN2 PTPRO PTPRS PURG PUS10 PUS7 PWP1 PWWP2B PXDN PYCARD PYGM PYM1 QRFPR QSOX2 QTGAL RAB11B RAB31 RAB35 RAB37 RAB40B RAB40C RAB6B RAD18 RADIL RARG RASA3 RASAL1 RASD1 RASGEF1C RASGRP2 RAVER1 RBM20 RBM23 RBM33 RBP1 RBP4 RBPMS RCL1 RECQL5 REL RELB RFX1 RFX2 RGL2 RGS12 RGS20 RGS6 RHBDF1 RHOA RHOT1 RHOT2 RHPN1 RIMBP2 RIN1 RING1 RMND1 RMND5B RNF11 RNF170 RNF175 RNF180 RNF19A RNF212 RNF26 RNF34 RNF38 RNF39 RNF40 RNFT2 ROCK1 RPAIN RPL26L1 RPL34 RPS16 RPS19BP1 RPS27L RPS6KA2 RPS6KL1 RPTOR RRAGD RSL24D1 RTEL1 RTKN RTN2 RUNX1 RUNX1T1 RYR1 S100A13 S100B S1PR3 SACK1B SACK1E SACK1H SAFB SAMM50 SAP18 SARM1 SASH1 SAXO5 SBF1 SBNO2 SCAMP5 SCAP SCD5 SCTR SCUBE1 SCUBE2 SDC3 SDHD SDK1 SEC14L1 SEC24D SEC61A2 SECTM1 SELENOO SEMA3A SEMA4D SEMA5A SEMA6A SEMA6B SENP5 SEPTIN4 SERPINE2 SETD2 SEZ6L2 SFMBT1 SFXN4 SFXN5 SGCB SGK1 SH2D4B SH3BP5 SH3GL1 SH3PXD2A SH3PXD2B SH3TC2 SHANK2 SHANK3 SHB SHD SHROOM1 SHROOM3 SIGLEC12 SINHCAF SIPA1L1 SIPA1L2 SIPA1L3 SIRT6 SKI SLC12A2 SLC12A7 SLC16A1 SLC16A8 SLC17A2 SLC17A4 SLC19A3 SLC1A2 SLC20A2 SLC22A23 SLC24A4 SLC25A10 SLC25A18 SLC25A21 SLC25A31 SLC2A13 SLC2A5 SLC30A5 SLC35D1 SLC35F5 SLC38A10 SLC39A1 SLC43A3 SLC44A2 SLC44A3 SLC44A4 SLC45A1 SLC45A4 SLC4A11 SLC5A10 SLC5A6 SLC6A15 SLC75A1 SLC7A1 SLC8A2 SLC8B1 SLC9A3 SLC9D1 SMAD1 SMARCA4 SMARCC2 SMIM19 SMOC2 SMPD3 SMTNL2 SNAP25 SNPH SNRPE SNTG2 SNX13 SNX21 SNX29 SOD2 SOHLH1 SORBS3 SORCS2 SPAG6 SPAG9 SPDEF SPEG SPINT2 SPIRE2 SPNS2 SPNS3 SPO11 SPOCK1 SPON2 SPPL2A SPRED2 SPRY2 SPSB1 SPSB4 SPTBN2 SRCAP SREBF2 SRL SRM SRP19 SRP68 SSBP4 SSH1 SSU72 ST14 ST7 ST8SIA2 STAB1 STAT5B STAU2 STEAP3 STIP1 STK32C STK38L STOX1 STOX2 STX6 STXBP1 SUOX SVIL SVOP SYNGAP1 SYNGR3 SYNJ2 SYNPR SYTL1 TACC2 TACR2 TADA2B TAFA5 TAP2 TAPBP TATDN2 TBC1D14 TBC1D16 TBC1D9 TBC1D9B TBCD TCEA1 TCERG1L TCF19 TCF25 TCF3 TCF7L1 TCF7L2 TEF TESC TESMIN TET2 TEX14 TEX15 TFAP2C TFAP4 TFDP1 TFR2 TG TGFBI TGM3 TGS1 THAP4 THOP1 THRA THY1 TIGD4 TK2 TLR4 TLR9 TMBIM4 TMCC1 TMEM106C TMEM108 TMEM119 TMEM120B TMEM128 TMEM130 TMEM143 TMEM175 TMEM184A TMEM201 TMEM208 TMEM263 TMEM41A TMEM91 TMPRSS4 TMPRSS6 TNIK TNK2 TNR TNRC18 TNS4 TNXB TOP1MT TOX TP53BP2 TP73 TPCN2 TPO TPSG1 TRAM1 TRAPPC9 TRIM10 TRIM17 TRIM27 TRIM46 TRIM66 TRIM7 TRIM9 TRIML1 TRIO TSC2 TSHZ2 TSLIG3C TSNARE1 TSPAN4 TSPAN9 TTLL10 TTLL3 TTLL4 TUBA8 TUBB3 TULP4 TUSC3 TYW3 UAP1L1 UBE2D3 UBE2I UBE2O UBE2Q1 UBE2S UBOX5 UBR1 UBR3 UCKL1 UGP2 UGT1A10 ULK4 UMOD UMODL1 UNC5A UNC5B UNC5D UNKL UPF1 UPP1 UROC1 USH1G USP12 USP13 USP3 USP36 USP43 USP44 USP49 USP50 USP53 UST UTP11 VARS1 VAV2 VAV3 VCAN VEPH1 VGF VKORC1L1 VPS13B VPS13D VPS29 VPS41 VPS4A VSIG10 VSTM2L VTA1 VWA5B1 VWA5B2 WDR20 WDR27 WDR41 WDR48 WDR81 WDR91 WDTC1 WFIKKN2 WHR1 WNK2 WNT3 WSCD1 WWC1 WWP1 WWP2 WWTR1 XAB2 XKR5 XPC XRCC1 XYLB YAF2 YIPF1 ZBTB4 ZBTB42 ZBTB47 ZBTB5 ZBTB7A ZC3H3 ZC3HAV1L ZCCHC10 ZCCHC14 ZFHX3 ZFP28 ZFP36 ZFP41 ZFPM1 ZFYVE28 ZGLP1 ZKSCAN1 ZMYND11 ZNF114 ZNF181 ZNF202 ZNF212 ZNF224 ZNF226 ZNF23 ZNF251 ZNF268 ZNF280D ZNF292 ZNF311 ZNF324 ZNF331 ZNF343 ZNF354C ZNF420 ZNF469 ZNF525 ZNF540 ZNF546 ZNF586 ZNF618 ZNF652 ZNF707 ZNF716 ZNF746 ZNF76 ZNF766 ZNF777 ZNF780B ZNF83 ZNF831 ZNHIT6 ZNRF3 ZP3 ZPR1 ZSCAN12 ZSCAN29 ZXDC ZZEF1 ZZZ3

Column: 13148_2019_678_MOESM5_ESM.xlsx-TS4_5mC-DMPs-Unnamed_25
Caption: Of the 419,8**5**  Table S4. 5mC-DMPs, 5hmC-DhMPs and BS-DMPs (adjusted P-Value <0.05, cohort 2). (XLSX 1370 kb)
Genes (79): ACD ACOX1 ALG11 BUD31 CCDC47 CDK11B CFL1 CHLSN CRYZ CSNK1G2 DARS2 DCPH1 DDAH2 DICER1 DISC1 DMRTC2 DXO ECM2 FAM24B FAM89A FYCO1 GATA3 HMOX2 ICAM3 IGF2 INTS5 ISLR2 KCTD4 KIAA1143 LRRTM1 MMP23B MRPL2 MRPL49 MRPS18C MYO1E NCSTN NOC4L NOP14 NOP16 NOX5 NRM PCDHGA11 PCDHGA12 PCDHGA6 PDF PDIA2 PIH1D1 POGLUT2 POLK PSORS1C2 PTPRG RAD9B REXO1 RIOX1 ROM1 RPL13A RPL34 RPS28 RXRB S100A1 SAP30BP SKAP1 SKIC2 SLC5A3 SNAI3 SNW1 TADA2B TIMM8B TKFC TMEM25 TMUB1 TPMT TUBGCP4 UBAC2 UGT1A9 UGT2B17 VTN WIPI1 WRN

Column: 13148_2019_678_MOESM5_ESM.xlsx-TS4_5hmC-DhMPs-Unnamed_13
Caption: Of the 419,8**5**  Table S4. 5mC-DMPs, 5hmC-DhMPs and BS-DMPs (adjusted P-Value <0.05, cohort 2). (XLSX 1370 kb)
Genes (541): ABCA13 ABCB8 ABCC8 ABHD3 ACSM5 ACSM6 ACSS1 ACTN2 ADAM32 ADAMTS10 ADAMTS17 ADAP1 ADARB2 ADGRA1 ADGRA3 ADGRB2 ADGRL3 ADIPOQ ADIRF AGBL4 AKAP8L ALDH1A3 ALKAL2 ALKBH5 ALOX15 AMOTL2 AMPD3 ANKS3 AP1M2 AP2A2 AP5Z1 APBA3 ARAP1 ARFGEF3 ARHGAP24 ARHGDIA ARID3A ARID3B ARL11 ARL15 ARL9 ARPC1B ASB8 ASPG ATP6V1B1 ATP8A2 B3GNT9 BAHCC1 BAIAP2L1 BARHL2 BCAT1 BDKRB1 BPIFB6 BRD1 C1orf105 C1orf87 C4orf46 C4orf50 C8orf74 CABIN1 CALHM1 CALN1 CAMTA1 CCDC126 CCDC70 CCDC90B CCND2 CDNF CDYL CEBPE CELSR1 CELSR2 CERK CFAP74 CFLAR CHN2 CHRM5 CHRNB4 CHST15 CLDN16 CLIC5 CMPK2 CNPY1 CNTNAP2 COL15A1 CORO1C COX19 CREB3L2 CREB5 CRLF1 CRMP1 CRYBB2 CSMD2 CSPG5 CTCFL CTRB1 CXCL3 CYBA CYFIP1 CYP26C1 CYP2E1 DAAM1 DAGLA DAPP1 DBH DCC DDX43 DENND3 DIP2C DLC1 DLK1 DLL1 DMRT3 DMRTA2 DMRTB1 DNAH10 DNAH17 DNAH2 DOCK1 DPH1 DPPA5 DPYD DRD4 DSCAML1 DUSP22 DYNC2I1 EBF1 EBF2 EEPD1 EHBP1L1 EHD2 EHD4 EIF1B ELANE ENTREP2 EPB41L5 EPHA4 EPHB3 ETV2 F10 F2 FAM174B FAM219A FAM234A FAM24A FAT1 FAT3 FBXL18 FBXO42 FCGBP FGF17 FGF23 FKBP3 FLRT2 FLT1 FMN1 FNDC3A FOXF1 FOXI2 FOXK1 FOXR1 GAK GAPDH GARIN1B GARIN5B GATA4 GCSAML GGA2 GIMAP7 GLI3 GLO1 GLYATL3 GNA12 GNG11 GOLGA3 GOLGA7B GPALPP1 GPATCH8 GPR160 GPR25 GPR39 GPR61 GRAMD2B GRAMD4 GRM8 GRWD1 GSX1 GUCY2D GZF1 H1-7 HDAC4 HGS HMCN1 HOXA13 HOXA3 HOXB1 HOXB4 HOXB8 HOXD11 HS3ST3B1 HSPG2 HTR3E ICA1L IDH3A IFT140 IGF2R IGSF10 IL17D IL7 IMPG2 ING5 INPP5A ISL1 ITGA8 ITGAE ITPR2 ITPR3 JAK1 JPH3 KCNG2 KCNK3 KCNK6 KCNS3 KCNT1 KIAA1217 KIF1A KIF26B KLF11 KLHL26 KLHL38 KLK1 KLK14 KMT5C KRABD3 KRT2 KRT25 LAPTM5 LARP4B LHX8 LMF1 LMTK1 LOXHD1 LRIG1 LRP1 LRP5 LRPAP1 LRRK1 LY6G6D MACROD1 MAN2C1 MAPRE3 MARCHF3 MBD3 MCEMP1 MCF2L MCF2L2 MCHR1 MEDAG MEGF6 MFHAS1 MGMT MLIP MMP21 MORC1 MORN1 MRPL54 MRPS28 MSX1 MT3 MTG2 MUC2 MUC6 MYBL2 MYEOV MYH7B MYH8 MYL1 MYO10 MYO16 MYO1F MYOM3 MYT1L N4BP3 NAA15 NANP NCCRP1 NCLN NCOA2 NDFIP1 NDST4 NDUFA12 NEK4 NELFB NELFE NEUROG3 NGFR NHEJ1 NHLH1 NKX6-2 NMS NPAS4 NPTX1 NPTX2 NRROS NRTN NT5E NWD1 NXN ODAD1 ONECUT1 OPRD1 OR10AG1 OR10C1 OR12D3 OR4B1 OR4K17 OXCT1 OXTR PABPC3 PALD1 PANK4 PAQR8 PARD3 PATE3 PATJ PAX9 PCIF1 PCNX3 PDE4D PDX1 PDZK1 PEAK1 PEAR1 PEX14 PGGHG PHOX2B PHTF1 PIEZO1 PIGV PIP5K1C PITX1 PLCB3 PLD6 PLPPR3 PLXNA4 PLXNB2 PON3 POU5F1 PPP1R14A PPP1R14C PPP1R26 PPP1R9B PRDM13 PRDM6 PRG3 PRKAG2 PRKCZ PROKR1 PRRC1 PRSS16 PSMD7 PSORS1C1 PSTPIP1 PTBP2 PTDSS2 PTGDR PTH2 PTPN4 PXDN R3HCC1L RAB20 RAB38 RADIL RAN RASGEF1A RASGEF1C RASL10B RASL11B RBFOX3 RBM26 RBM33 RELB REXO1 RFTN2 RGS6 RHBDF1 RHOT2 RIC8A RNF103 RNF208 RPH3AL RPS6KA2 RRP36 RUSC2 RUSF1 RYR2 SACK1B SACK1H SAMD11 SASH1 SBF1 SCFD2 SCP2D1 SDHAF3 SDK1 SEC24D SECTM1 SELENOO SERPINF1 SGK1 SHANK2 SHANK3 SHC2 SIGLEC12 SIX2 SKIC2 SKIDA1 SLAMF7 SLC12A7 SLC13A3 SLC16A9 SLC17A4 SLC46A2 SLC6A1 SLC8A2 SLC9A1 SLC9A3 SLC9A9 SLN SLURP1 SLX4 SMAD3 SMPD3 SNCAIP SNPH SNRNP48 SNTG2 SORCS2 SOX17 SPAG5 SPATA24 SPNS2 SPOCK1 SPRED2 SPRR2B SPTBN2 SRL SRSF11 SRSF8 STAG1 STK32C STON2 SV2A SV2C SVOP SYNJ2 SYNJ2BP SYT8 TACR2 TAMM41 TBC1D16 TBC1D4 TBC1D9 TBCD TCF21 TCF23 TDRP TECRL TEKTL1 TEX261 TF TFAP4 TFF1 TFR2 THBS3 THOP1 TLR9 TMEM132C TMEM132E TMEM184A TMEM233 TMEM240 TMPRSS12 TNKS TNN TNR TNS4 TNXB TOP1MT TOX2 TRABD2A TRAF4 TRAM2 TRIM27 TRIML1 TSNARE1 TTC27 TTC39A TUB TWIST2 TXNRD1 TXNRD3 U2SURP UBALD1 UBE2Q1 UBTD2 UNKL USP24 USP28 USP31 USP49 UTP25 UTRN VARS1 VN1R2 VPS9D1 VRTN VSTM2L WFDC12 YJEFN3 ZBTB42 ZC3H3 ZC3HC1 ZCCHC24 ZCCHC8 ZDHHC12 ZDHHC23 ZFP36 ZGLP1 ZNF100 ZNF121 ZNF311 ZNF343 ZNF474 ZNF536 ZNF551 ZNF586 ZNF714 ZNF735 ZNF83 ZNF845
